Source: Rummagene, which extracts columns of genes from supplementary tables. Genes are given as human symbols even where the study used another organism, and not in the table's order.

Genes (294): PDGFD, SPRED1, TTC39C, CHAMP1, PTPRT, TMEM191B, CARMIL2, NUDT21, ABCB9, MPPE1, NIN, ST8SIA1, FDX2, OSBP2, TXNDC11, VPS53, NELL1, CSNK1G2, HS3ST4, FBXL16, JKAMP, ST8SIA3, PLPPR3, PRPH, ADISSP, MED26, LRRK2, AQP11, GABRQ, EGR2, BAIAP2, PSPC1, CACUL1, AFG3L2, KDM8, POLR3E, VAMP1, UTP14C, NOP56, ASB2, PGRMC1, CPLX3, ZNF772, ACACA, GNAS, PKP2, HPX, KCND1, ZNF562, CCDC3, NPTX1, FBXO31, CCNDBP1, SEC61A2, TLN2, UBE2Z, SLC6A4, DAAM1, ZSCAN5B, RAD51, CKAP2, UPK2, ARPP19, ZNF843, PITPNM3, MISP, NR4A3, GLA, HYLS1, ELMOD1, JPH4, CHP2, TTC9B, WDR13, AKAP5, C2CD4C, RAB22A, DDX24, TM6SF2, ZNF416, WIZ, RALBP1, RPAIN, CBX5, RNMT, BRAP, PPFIA2, DET1, MIEF2, RAB3A, RHNO1, MINK1, GRIN2D, TMLHE, TP53RK, WIF1, ZNF559-ZNF177, ZNF575, AP2B1, TRHDE, PKP3, CCSER2, NIPSNAP1, RHOV, KIRREL3, GLCE, PDPK1, RUNDC3A, TTLL12, TRIM3, ZBTB45, SLC35C1, SPC24, GPR158, PIGS, BABAM1, PEG3, MBD1, HAS3, MLX, OTUB2, RASL10A, SSTR1, NUDT4, KPNB1, CYP1A1, ALKBH6, PITPNM1, ALG8, MAPK8IP3, VPS39, DYRK1B, IL17RA, CCDC184, CIC, ITFG2, MACROD2, STT3A, SLC8A2, GNAL, ZNF213, SLC17A7, UBQLN2, SLC68A1, PARG, BEX1, CBX4, C15orf61, CHP1, PSMD3, KLC2, LIN7B, PNMA8A, ATP6V0D1, SLC35E1, DGKH, PGM2L1, HEXIM2, ZNF521, AMBRA1, GRIPAP1, APBB1, DOK4, TTC7B, PPRC1, HS3ST2, KRT81, SHROOM2, TUBB4A, ASB7, GVQW3, REXO1, TBCEL, IDS, SPOCK2, SEC23A, MESP1, ESRP2, C19orf73, EXOSC6, RITA1, RTL8C, GLG1, NRSN2, INSYN1, SCARB1, RORA, TRIM72, GDI1, FOXJ2, SIAE, NOMO3, FARSA, CILP2, RFC5, SMIM10L2B, UNC45A, DHDH, TDRD9, YPEL4, RALGPS1, KBTBD7, DYM, EBP, MAGED1, CDK8, STEEP1, ADSL, UBE2I, HS6ST2, ADRA2A, SFXN2, MMP15, RAI2, FZR1, JPT1, CKAP5, NKPD1, MMD, KICS2, HNRNPL, ZNRF1, XKR7, TRAP1, GFRA1, SEZ6L, CAPRIN1, CMTM1, PTPRM, EBF3, FBXO21, XK, SBK1, PHF20, YEATS4, DNAJA4, MZT1, PRPSAP1, EIF4ENIF1, RNF113A, KBTBD6, TMEM63C, KAT7, SNAP25, AMIGO2, PIK3R2, SLC23A2, STK35, FTO, CDKL5, PRMT1, CBLN1, RTL5, PMM2, SBF1, KRT17, SLC4A8, ADCY9, NKX1-2, TAB3, SCML2, CHGA, ANKRD42, SYP, ICAM5, TLNRD1, DPY19L2, CACNA1A, RNF43, CDH8, SLC25A23, KCNN4, NRIP1, VWCE, DCLRE1A, FLCN, TFE3, CDK16, RAB37, RASL11A, CHD3, CPNE7, STX1B, ARMCX1, NARS2, TCEA2, HSP90AA1, WNT10B, RNF157, MAPK8IP1, CBX6, TPSB2, AIFM2, PDCD7
Column: elife-70779-fig8-data2.xlsx-Raw_enrichment_results-Unnamed_560
Caption: of the adjusted p-value of each term. See also Figure 8—source data 1 and **Figure 8—source data 2**  Enrichment results of the genes in the consensus module (colored ‘turquoise’)

Genes (289): CKAP2, USP11, PYDC1, CDS2, DGCR6, LMAN1L, TASP1, NOLC1, NGB, IRGQ, OTUB2, NTN4, MN1, RTF1, TBC1D16, SPATS2, MAP2K5, PCSK2, DLG2, GNG13, OPTN, GDPGP1, PARP2, PALM3, PNMA8B, OGFOD1, PISD, MED9, NRIP2, RUSF1, KATNB1, CD99L2, KPTN, ABHD12B, SEH1L, EIF3A, SMIM10L2B, ADAM11, C1GALT1C1, FSCN2, KLF5, IFFO1, RAB3A, AKAP11, SPTB, TCERG1L, ATG13, MOAP1, TSLIG3B, CABYR, NAPG, NEFH, ADCY9, RINL, PLA2G15, CRB3, ZNRF1, GSKIP, CDR2, AFG3L2, GCHFR, CDC123, CCDC120, DGKE, NUDT21, PDE1B, TSPAN9, CILP2, KLF16, PITPNM3, KCNAB3, GRIA4, CMTM4, RETREG3, NRGN, PITPNM2, GRIPAP1, NEDD4L, B4GAT1, ZNF839, MICU1, PPFIA3, PIM2, PLPPR3, MCOLN1, C2CD5, LHB, CHRNA3, FBXO33, STARD5, GPC3, ABRAXAS2, CAPN5, BRI3BP, CTU2, SPMIP5, LRRC20, NKRF, RAB3D, HECTD4, PRKCB, CITED1, NSDHL, JKAMP, HAP1, LRRC37B, TMEM38A, PDHA1, MTCL1, KCTD14, SLC7A1, HACD3, MTMR4, TMEM121B, NOG, CDKL5, SLC25A17, HPX, SKA1, LZTS3, ARFIP2, WASHC2A, MAGED4B, C17orf107, PARD6A, ITGA3, CFAP20, FIGNL2, AP1M1, ANO5, ZSCAN29, WASF3, PDE4C, RPTOR, ATXN7L3B, TRUB1, DGKZ, HAPSTR1, TMC2, AARS1, RTN2, CRY2, FAHD1, ZNF562, SBK1, PBX4, EARS2, TM2D3, SPRY3, STOML1, TAF4B, RHEBL1, ZG16B, RAD23A, GPR68, ACTR1A, GAD2, STX17, KANSL2, DDN, PHOSPHO1, VTI1A, NRBF2, CARMIL2, ZNF668, ATP6AP2, KCNMB4, USP35, CNTN1, FLOT2, TENM4, TRIB3, MXRA7, HIPK4, KIF21A, TCEAL1, CDKN2D, KIF23, XPOT, CACNA1F, NOS1, SNCG, VAPB, TM9SF4, TMED6, CALR, CORO7, UBE2I, CSTPP1, FMNL1, SC5D, ZC3H7A, LIPG, ACY3, LRRC56, UBL4A, TRIM3, MED16, TVP23B, SLC35F2, SRSF6, M6PR, CBX7, TFE3, RTN1, KIF3B, NF2, MSL1, AP5S1, CLP1, PIN1, SLC37A4, GGA3, PDHX, ZNF304, ZNF106, RASL10B, SKA3, SLC9A7, GEMIN4, DDX24, SHC2, TAOK3, SULF2, ZNF263, ZNF667, CLCN7, TADA2A, AMER1, BTBD2, TPM1, PCSK1N, DDA1, LOC102724594, CHRDL2, GARNL3, ZFP1, MSL3, ZCCHC3, TOX3, INPP5J, CHAC1, EDN3, CARMIL3, MAPK8IP2, UBE2O, ZIK1, ZNF416, SMIM10L2A, MESP1, DLGAP4, ARMCX2, GSG1L, SPATA2L, TBKBP1, AS3MT, ZGLP1, SLC6A15, FADS6, ULK3, KRT8, CYTH2, MPPED1, SUGT1, MFSD12, LRRC10B, EIF3C, YEATS4, RCCD1, SPRING1, TMEM145, TMEM179, CPT1C, KIAA0753, MTRF1, RRAD, UNC13C, OPRL1, PSMC4, DCAF12L2, TMEM106C, APP, KBTBD7, ACRV1, ZNF222, ZNF519, DDX25, C19orf73, CLIP3
Column: elife-70779-fig8-data2.xlsx-Raw_enrichment_results-Unnamed_561
Caption: of the adjusted p-value of each term. See also Figure 8—source data 1 and **Figure 8—source data 2**  Enrichment results of the genes in the consensus module (colored ‘turquoise’)

Genes (290): GNS, PDHA1, GRP, CCDC120, R3HDM4, SH3KBP1, PIM2, ISLR2, NRSN2, AP2A1, UCHL3, PPP1R1A, MAP3K10, SLC5A2, TMEM191B, DDRGK1, ALOX12B, CALM3, FJX1, ZFP1, CDIP1, GAL, TP53BP1, UBL3, JMJD6, PAK1, PFKM, XPNPEP2, FDX2, ZDHHC5, CSNK2A2, NTHL1, CPLX3, SORL1, UBFD1, LIN7B, FAM156A, BOLA2, HEMK2, CACNA1H, PPP1R3F, PPP2R2D, CCL3, TMED8, CNMD, XBP1, MTRFR, RHNO1, KCNH3, SUDS3, SMIM10L2A, LRFN1, SEPTIN6, RNMT, LOC102724594, NPIPA7, CEP170B, INVS, ZSCAN1, SHANK3, ARFIP2, RBM11, GLOD4, LRRC57, ARHGDIA, NXPH3, ZNF749, BEX5, L3MBTL1, SERP2, ZNF93, PABPC1L2B, CDON, TRIM9, KRABD4, LMTK3, FRMPD4, BMP2, ST13, SFXN2, KITLG, RAI1, KCTD2, ZNF843, ATRNL1, ZNF530, ITPKA, CPNE6, CES3, TUBA1B, CHP1, GPX2, NUP93, SEH1L, AKAP1, DDX24, ZNF229, LOC122526780, GRB2, EXOSC6, PPHLN1, BCAT1, LYPD5, C20orf203, KCNMB4, BAIAP2, MAP2K1, VWA8, CDK16, FGF13, RAB40C, SHFL, RNFT2, CSNK2A1, THOC5, TRAF3, RASGRP1, DCC, LSM14B, TUBG1, KCND1, RAPGEFL1, SRXN1, NACC1, SULT1A2, PNPLA5, DUSP14, ESCO1, ZNF430, CKAP5, PRR15L, TUBB4A, KLLN, GTPBP3, GFOD2, RHEBL1, NARS2, PRR36, SPOCK2, PKNOX2, ABCD2, SBK1, USB1, SGCG, CCDC88C, KCTD1, USP12, EFTUD2, SUGT1, MED31, RSL1D1, SIN3B, GBF1, DGKE, ASB12, KRABD5, ANKRD26, CSNK1G2, TIMM10B, DDX10, PRNP, MEX3B, NF1, PDK2, MYO5B, CARM1, PRR14L, KCNB1, OR2C1, NDUFAF5, AP3D1, LRFN5, MATK, PRKACA, ZKSCAN2, PRMT7, HYOU1, WDR45, QPCTL, HYLS1, RBBP9, KSR2, RALBP1, DGCR2, ACVR1B, EPS15L1, HCN2, SPIRE2, CORO7, ELAVL3, MGAT3, ZCCHC18, FANCF, DCLRE1A, NSDHL, MCU, MBD2, VAT1L, CDH2, OGFOD1, PARD6A, PYDC1, ACP2, UNKL, MANSC1, FAM219B, SYT7, KIF3B, CA12, NR2E3, CABP7, STXBP1, KLHL33, CAMK1D, CACNB3, SGSH, AVP, NEU3, AZU1, AACS, SLC38A6, EIF4ENIF1, PNMA3, SCAF1, PTMS, ELK3, DGKZ, DGKH, HS3ST2, GRIA3, PIN1, LRRTM3, PDCD7, SPTBN4, NDRG3, PTPRR, RHBDL3, MAP3K14, PPM1E, CYGB, ME3, SLC29A2, ZNF41, MYZAP, GNAL, ANKRD34C, PPP4R4, CHRM4, KREMEN2, HPRT1, CAMTA2, GRIN2A, CNNM2, PRDM10, SYTL2, SACK1G, DTX1, RCCD1, KCNC2, CA7, THRSP, XRCC1, PPFIA3, HSPA12A, MAPK8IP3, VRK1, MESP2, ASAH2B, GRK5, ZFP28, ZNF529, TRIM3, HSPA14, KRT18, NAPA, ATP6V0A1, RTN1, VAC14, CDT1, VPS33B, RAD23A, VPS18, MMP21, LMNTD2, OTUB2, MSANTD4, CES5A, G6PD, SSBP4, PRMT8
Column: elife-70779-fig8-data2.xlsx-Raw_enrichment_results-Unnamed_562
Caption: of the adjusted p-value of each term. See also Figure 8—source data 1 and **Figure 8—source data 2**  Enrichment results of the genes in the consensus module (colored ‘turquoise’)

Genes (294): NMT1, XYLT2, CNMD, DNMT3B, USP27X, SLC5A2, ANGPTL6, BTBD2, AKAP1, IER2, ME3, PNMA6A, ALG8, CCDC184, PARP11, OSBPL8, KATNAL1, MAGED2, TBC1D30, ARL2BP, ZNF493, ALOXE3, NACC1, NELL2, ZWILCH, GRIN2D, TOM1L2, YWHAH, GDAP1L1, RAB15, HS3ST4, TCF25, GNAO1, BECN1, DDX24, SH3KBP1, RPUSD4, TUNAR, PNMA3, IFIT1, NDRG4, WIF1, MBD1, HRK, ARMCX5, CDC6, SEPTIN5, AS3MT, MGRN1, THAP11, GGNBP2, RTF1, GNG2, ARFIP2, ZFR2, ZNF174, SAMD15, CNKSR2, INPP5F, HAUS2, CCDC157, STT3A, GPRASP1, FAM117A, INA, C11orf87, ATRNL1, HERC1, ZNF843, NUDT4, ASXL3, FAABTP, NPIPA9, XIAP, PTPRR, DACT3, MXRA7, USP25, DPP3, RBM11, SRXN1, ADAM12, LMAN1L, DSN1, PVALEF, SLC9A7, ULK3, ZNF626, SULT2B1, KISS1R, USP31, TIMM10B, KREMEN1, PDZD8, ALDH1A2, APLP2, TGFBR3L, ABHD8, RRAD, MAGIX, DAGLA, KRAS, SAMM50, CRHR1, MAFG, GSPT1, ARMC7, DNAJA3, BCL11B, ZNF134, TPSB2, CSTPP1, FANCM, GFRA1, PRC1, SBNO1, PLCB1, YIPF2, LRRK2, NFE2L1, SYP, PRPF40B, NNAT, SLC35E1, MASTL, RASSF7, ATF7IP2, SOCS7, SLC26A11, CDYL2, CDK17, SLC17A7, ZFP3, MED31, MICU1, GMPR2, COASY, TRIM37, CSTF2T, TMX4, ZSCAN18, AKAP10, CDC50B, UNC13A, DNAAF9, PRMT1, ATF5, LRRC36, TSPAN9, IRGQ, VPS11, ADGRL1, SACS, AMN, RFC5, DGKH, VAT1L, TMPRSS9, PTCHD1, MADD, SEC23B, SCAMP5, RPAP1, CDH2, CREBL2, PHLPP2, DACH1, ZC4H2, TPBGL, UTY, ZNF653, SYN1, SLC9A6, GLCE, P3H3, UBASH3B, SVIP, PKMYT1, MPPE1, ESYT1, ELL, MRM3, SH2D3C, GRM5, CABP7, TIMM50, AMBRA1, MFSD11, SRRM4, PPP5C, CLCN7, FSIP1, ZNF549, MCOLN1, STS, API5, VAPA, MAZ, OTUD5, ZNF180, PABPC1L2A, EFL1, SMIM17, ATOH7, ESCO1, CCDC3, BTBD18, TESMIN, CCT8, VPS35, SMARCA4, C20orf203, SMPD3, ZNF778, MACROD2, CHGA, DDX25, UBOX5, LTBP4, RNF152, NUP93, AQP11, C19orf73, TMED3, ZNF233, ZNF519, PWWP3B, ECD, MAP1A, WDR24, PIP4P1, SPRYD3, SLC35D4, KBTBD3, SHFL, MDGA2, PRPS2, FKBP11, RTL8B, ST3GAL2, SS18L1, TFE3, OCEL1, FAHD1, L3MBTL2, C17orf100, PPP4R4, TAMALIN, SULT1A1, PSD, IKBKG, DCTN5, SIAH3, SIX4, PRPH, EVPL, DDX54, TTC9B, ASGR1, RAB26, LRRC37B, RCCD1, ZNF267, AFF2, MED16, SV2B, DEPDC5, AKAP11, LMO7, ZNF215, TRIB3, SLC25A14, MMP15, MBD2, EPX, WDR7, HOMER3, PTGIS, AHNAK2, SENP8, CILP, NMT2, TENM4, POLRMT, EIF3C, TMEFF1, DPYSL4, SCRT2, TMEM132B, ZNF875, GFOD2, C17orf75, RASL11A, CACNA1I
Column: elife-70779-fig8-data2.xlsx-Raw_enrichment_results-Unnamed_563
Caption: of the adjusted p-value of each term. See also Figure 8—source data 1 and **Figure 8—source data 2**  Enrichment results of the genes in the consensus module (colored ‘turquoise’)

Genes (294): GALR2, DPAGT1, PIF1, EPOP, FITM2, ZNF180, ACP2, CLDN6, HRH3, GSKIP, EARS2, ZSWIM4, HSD11B2, MINAR1, GNG7, ZFP90, RTN4R, DNMT3B, MCU, NUDT10, ICAM5, CLEC16A, NOL4, AKAP11, HACD3, JPT1, RHOT1, RITA1, CDH8, SPMIP5, ENOX1, ZNF430, CYP46A1, STRC, ZNF219, SELENOV, BCO2, SMG8, DDX55, TIMM10B, ORC6, VAC14, WDR45, CSNK2A1, GID8, IER2, RAB3D, INSYN2A, ACACA, MYADML2, INSM1, TIMM29, RANGAP1, KCNMB4, PARVB, MED21, RETREG3, ADNP, KCNH3, TMEM229B, KLHDC2, PATE2, MTHFD1, USP25, GPRASP1, ARHGAP36, C17orf100, DKK1, CPEB1, THAP11, PLPPR1, AR, PSMD11, VPS33B, NCAM2, CENPN, RAB18, ZNF821, SPHK2, SLC35E4, HSD17B12, SUGP2, CD99L2, SCAF1, FTSJ1, NLRC3, ST6GALNAC6, FAIM2, NUP88, ATP2B3, FASTKD5, SLC16A2, POLR2E, TRO, NAPG, PDCD11, INCENP, TACC2, CHORDC1, SLC38A6, IGHMBP2, NTN4, TUNAR, TGM1, PARP6, KLHL34, TUB, DLG4, GPRASP2, AKAP8, ITPKA, NMRK2, CIT, FBXL16, ZDHHC24, ST8SIA2, MYCBP2, SNAP25, LBHD2, REX1BD, TRHDE, ALG8, ULK3, SYT1, AFG3L2, CFAP20, ARHGAP35, FAM171A1, ANGPTL6, ELK1, STK32C, RBBP7, CAMSAP3, OPTN, SLC25A16, SLC9A5, ADSL, MAP7D2, RSPO4, SCRT2, CPNE7, NEDD4L, CASKIN1, R3HDM4, PEG3, SMIM10L2B, SRC, KAT7, FAM156A, CNNM2, MGAT5B, TRIM37, PPP1R3F, ARHGDIA, IGFBP6, CELF1, CALM3, ZNF441, DEAF1, VSTM2L, SIPA1L3, KDM5D, WDR7, PLD3, ATG13, FGF13, FBXL15, KIF23, USP22, DCC, PRC1, DDN, GLYR1, JHY, TBC1D8B, RUSF1, ACOT9, LIPC, CHP2, TP53TG3D, TMEM132C, TMEM62, CDK16, ACBD4, CDYL2, TMEM38A, YWHAH, CACNA1F, B4GALT6, GTPBP3, MTMR4, SPATS2, KANSL2, CDKN1B, TFE3, KLHL35, WIF1, AMFR, PTGES3L, GRIK1, PRMT8, RNF215, LCTL, FLRT3, AHSA1, UBE2I, EPN3, VPS39, DNAJC9, GNB3, MEIOB, SUCLA2, TOMM40, AP3D1, EDC4, SHROOM2, ARVCF, CACUL1, CRK, PPFIA3, CPT1C, THOC5, UNC79, WSB2, ZNF154, KIRREL3, AASDHPPT, FBXO22, FGF22, ZFP92, CDIP1, UBE2L5, BOLA2, NAALAD2, EIF2AK4, MAP1S, PCDH8, ZNF473, CX3CL1, RMC1, CPAP, FAM219B, GID4, GFRA1, YBX2, NUMBL, KCNC3, SNAPC2, FAABTP, FAHD1, MAP1LC3A, FBXW8, KRABD5, ANKRD42, ERVK3-1, JAG2, LARGE1, ZIK1, NR4A1, CYTH2, GNPNAT1, SLC38A1, MZT1, FLT3, CDH7, CDON, KDM8, CCDC34, KRT23, ZNF91, EIF3C, UBE2Z, ZFP91, PRRT2, PLCB1, RNF41, BRCC3, TUBB3, PANK1, APAF1, ZNF215, ARL2BP, ENDOV, ADAMTS8, SHISA9, CNTN1, DCAF12L2, CCND2, ADISSP, USP35, LRRC37A, ZNF223, PFAS, MDGA2
Column: elife-70779-fig8-data2.xlsx-Raw_enrichment_results-Unnamed_564
Caption: of the adjusted p-value of each term. See also Figure 8—source data 1 and **Figure 8—source data 2**  Enrichment results of the genes in the consensus module (colored ‘turquoise’)

Genes (291): DDX28, MTUS2, RUNDC1, ZBTB7A, HS6ST2, NUDT15, INSL3, CDIPT, NUDT10, TTC39C, KCNC3, PSMD11, SMARCA4, NSDHL, RPAIN, MRTFB, KLF5, CX3CL1, EDC4, ARG2, ZNF878, CCDC92, MAP6, STRN4, ASB2, KRABD5, SHISAL1, MPP7, KCNG1, EGLN2, C10orf95, FRMPD3, CABLES2, BICDL1, PIP4K2B, CIAPIN1, YEATS4, TIGAR, DEF8, TOMM40, SV2B, TLN2, LIN7A, SLX4, SYT16, CELF6, PLBD2, NPAS1, SNN, PLPPR2, DNAAF2, AP2A1, RNF157, MAFG, INA, ZNF74, AMIGO2, TANGO2, TMLHE, VSTM5, KISS1R, KCNN1, CCNDBP1, ZNF285, HUNK, ASGR1, HSPA8, VPS35, GGT7, TMEM185A, ZNF213, MEIOB, PALM3, MLST8, FAM174B, ZNF324B, GNG13, HSPA12A, DRG2, HSPA14, PTPRE, CABYR, DISP2, ZNF630, NEDD4L, GEMIN7, CEP76, RFPL2, ATP8A2, KCNH3, PWWP2B, PLEKHA1, HDIP1, GUCY1A2, ANKEF1, PRR36, RACGAP1, ZBTB25, ANKRD52, MTFMT, TK1, FAM110A, PORCN, CSDC2, RASD2, SPMIP5, PDK3, USP5, USP11, SPATA2L, LBHD1, BMAL2, SMIM10L2A, LTK, GPRASP3, GARIN5A, TUBG1, CSNK2A2, NOTUM, TAOK3, MGRN1, GSG1L, SERP2, HYLS1, NECAB2, ZSWIM4, IGFBP6, CCND2, ZNF671, ANKRD29, SLC43A2, UBFD1, ALKBH1, TPCN2, TADA2A, NUDT11, C14orf132, EIF3A, MBD2, PIP5KL1, MRPS16, GLT1D1, FAABTP, GRP, NXPH3, ASXL3, TNK1, PRPF40B, YPEL2, KLHL1, DIRAS1, FAM234B, KCNA4, ZNF749, WDR76, DOK6, LTBP4, NARS2, CDKL1, RABGGTA, CDK5R1, KBTBD4, TESC, PKIG, BEAN1, ZNF106, LZTS3, SCEL, ARMC6, CDH3, OCRL, DBP, NUP93, RND1, HCCS, LRRC49, HEXIM2, SUPT16H, SMG8, EID2B, NAPB, CACNA1G, ANKS1B, RANGRF, ZNF215, MAPRE2, GNAL, WIZ, BAAT, PCSK2, GDE1, OPCML, ZWINT, UTP14A, TMEM74B, KLHL10, RIC3, CBARP, YBX2, TIAM1, KCNC2, NCAM2, MAZ, FDX2, RPP25, LRRC36, VSTM2L, ICAM5, GPRASP2, NECAB3, CALB2, ATP6V0D1, TMEM59L, MADD, CEMIP, PSMD7, ZNF675, CCDC87, RPAP1, TRHDE, RHEBL1, KIF20B, SLC17A7, EIF5, EIF2S3, REPS2, MAGIX, ECD, GGA3, METTL22, NUDT14, DEGS2, NEXMIF, LCTL, NPTX1, GDPD1, PRKCB, AAGAB, KCNQ2, JSRP1, PRMT1, HSPH1, DLG2, MINDY3, CKAP5, NTHL1, DDX21, OSBP2, NOS2, EPS8L2, DPF1, RPRML, SPHK2, CDH13, SEC14L6, MCHR1, FGD1, CDC25B, ISM1, CNKSR2, ITGA3, VSTM2B, CCDC86, NF2, C2CD2L, PNCK, CALHM1, MAP1S, PJA1, AMDHD1, VRK1, USP35, PPHLN1, BAIAP3, CHORDC1, TMEM266, SIN3B, MAGEH1, TUB, AP3B2, MYG1, CTXN1, RPUSD4, CD82, BMP4, PDZD4, ZNF267, TTI1, PALM, BOLA2, TTC12
Column: elife-70779-fig8-data2.xlsx-Raw_enrichment_results-Unnamed_565
Caption: of the adjusted p-value of each term. See also Figure 8—source data 1 and **Figure 8—source data 2**  Enrichment results of the genes in the consensus module (colored ‘turquoise’)

Genes (287): FANCA, OCEL1, CDON, ANO1, ANKRD24, ATL1, ZSCAN1, HTR7, KCNA1, ZNF385C, TIMP2, CS, RAB35, ARHGAP36, SULT1A4, TAF4B, NLK, PHLPP2, FKRP, DBNDD1, FAM174B, RAB2B, MZT1, OTUB2, NUDT11, ACTN1, HSFX1, ST8SIA2, MTHFD1, FRMPD4, CALCOCO1, STARD5, MYG1, CDKN3, LASP1, SCARF2, TENM4, TUBA1B, ZDHHC15, NMT2, PEAK1, NEURL4, CLTC, C19orf12, ORC6, PANX1, TRHDE, CDK5R1, DCTN5, SBK1, TPM1, GRP, INPP5J, ISM1, ALKBH8, MAST3, ZNF106, RILP, SLC7A1, POLR2C, GID8, SPTBN2, TUBG2, RBFOX2, CA11, EPS15L1, RNF152, PDK2, CRIP2, SLC68A1, CHMP1B, ALKBH5, PKD1, SLC32A1, ZNF57, SLC38A8, KLHL42, ARL14EP, NARS2, NDEL1, ELAVL1, ZCCHC12, INPP5A, ERICH6B, SYP, NETO2, MAP1A, SNPH, PITPNM3, PSMC4, BBC3, CELF1, AAGAB, LRRN4CL, HSD11B2, SLC25A25, ZNF229, PTCHD1, TMEM74B, CYP2A6, PPP3CB, MISP, PGP, GRK5, TMEM132D, RANGAP1, SPRING1, MAPRE2, UNKL, SLC25A42, EBP, FNDC3A, DDRGK1, C1QTNF4, ABAT, NALF2, ATF5, PARN, LMO1, CARMIL2, SLC39A6, TMEM106C, HSPA12A, KCNMB4, TP53TG3D, KNSTRN, TRAP1, MACROD2, SEH1L, ZNF324, NOTUM, WARS1, PDZD8, PDE4A, ZKSCAN2, AFG2B, DGAT2, MAP1LC3A, GATD1, ENO2, TIRAP, GEMIN7, NKPD1, PANK2, C15orf61, SPC24, FDX2, RSPO4, NDRG4, LRRC28, NTHL1, WAC, ZNF521, DYNLT3, UBE2D1, CSTPP1, ALDOB, PDCD7, ELAVL3, RNF6, CACNA1F, NECAB2, TSPAN7, SYN3, FTSJ1, THAP10, PDZD4, MIS18A, NUMBL, RAC3, NDFIP2, SPINT2, ATP9A, SCAF1, SYN1, CAPS2, SYNDIG1, TUB, CPT1C, AKAP8, ME3, PRPF40B, GPRASP3, AKAP5, EFNA2, TSPAN18, DESI1, PPFIA2, BFSP1, PRPSAP1, MAGED4B, NPEPPS, PRKACA, RTN4R, KIFBP, LRRC57, CLMP, ZNF263, FAIM2, DOK4, EBF3, FAM24B, FGF13, ZNF267, HOMER2, ZNF587B, ZNF681, VSTM5, KLHDC2, UCHL3, RAI2, VPS26B, DUSP14, TP53AIP1, ARL2BP, ASIC2, PRRT2, TANGO6, RIC3, POLR2A, SCAMP5, ACTR5, NOP9, ZNF563, EEF1A2, ESRP2, POLR2E, TIAM1, HINFP, GSS, SEL1L, PNMA6A, DNAJC9, CA10, TRMT61A, PTER, ARIH1, B3GLCT, DRD2, GLYR1, ASIC1, ZNRF1, GRIN2B, MAGED2, FKBP11, KCNC2, BLTP3B, FAM117A, FERRY3, LRRC4B, FBXO21, DNASE1L1, BAIAP2, EVPL, STK26, CMTM4, CBLN2, LINGO3, VN1R1, RTL6, KCNN1, NBR1, GPC3, PRICKLE1, SEZ6L2, TUBGCP4, OSBP2, THUMPD1, ELK3, UBQLN2, PDCD11, PRPF19, TGFBR3L, ZC3H7A, KCNK15, NEURL1, SUDS3, KLHL26, ST8SIA3, TTC39C, SPRY3, BCL11B, FMNL1, GSKIP, URB1, CACNA1H, RAB40A
Column: elife-70779-fig8-data2.xlsx-Raw_enrichment_results-Unnamed_566
Caption: of the adjusted p-value of each term. See also Figure 8—source data 1 and **Figure 8—source data 2**  Enrichment results of the genes in the consensus module (colored ‘turquoise’)

Genes (287): DEGS2, CCDC7, SLC38A8, SLC9A7, FASN, THYN1, HDIP1, C10orf88, CILP, APC2, KCNA5, KATNB1, TAF4B, ACTR5, FRY, B9D2, DRG1, PTGES2, MPP1, NPIPB12, BAHD1, GSPT1, KRABD4, PPP1R37, KLHL22, TRIM66, GSS, KITLG, ADAT1, ZW10, FAM171A1, SENP3, ACTR1A, WNT11, FAM174B, TMEM97, RACGAP1, SIRPA, TOP6BL, NEDD4L, OSBPL8, CLCN7, PFKM, BLOC1S3, FAIM2, TCP10L, RNFT2, SYNJ1, MAP3K14, TP53BP1, GATC, L1CAM, ANKS1B, LARGE1, ZNF821, UBE2O, CDK8, RBFOX3, ADCY9, EBP, FSCN2, CSTF1, SREBF2, BOLA2, ABHD8, RTN4RL2, USP27X, ATXN7L3B, RAC3, PPP4R4, NLGN2, ITFG1, SRRM4, RNPS1, PTRH2, RAB26, BSCL2, ARHGAP35, SCARB1, KCNH4, CABYR, CDKN2D, TMEM132A, STK26, GGN, PANX1, AFF2, CALCOCO1, SUCLA2, RIMS4, FUT1, GALR2, UBL3, LMO7, RNF152, TBC1D25, MAST3, SLITRK1, DOC2B, HUNK, RIMBP2, PRMT7, HK1, TMEM132E, RAB3D, PTHLH, C15orf61, SMARCD1, KAT14, LMO1, TP53I11, ZNF711, VPS35, CHRNA4, MEIS3, MAGED1, PLXDC1, MOCOS, RNF24, ABCG4, PIK3R2, TMEM117, LYSMD4, ZSCAN18, ARL4D, TMEM186, RNMT, PGAP4, TCERG1L, CDADC1, SRSF6, SHD, SLC35E1, SPTB, BORCS8, PARD6A, HAS3, ZMYM3, PDZD8, BAG5, LINGO1, CALHM1, CDH2, RPUSD4, HSP90AA1, HCN4, HAUS2, TFAM, NR2E3, TOX4, ATP2B3, CX3CL1, NOS1, HSDL1, GPR179, NUDT15, MACROD2, BFSP1, SAMD14, STN1, PLA2G15, NIPA2, PCSK1N, ZBTB25, TNFRSF11A, RPA1, BTBD1, CDH8, GAS7, INPP5F, TEF, KLK10, NIN, GALNT16, AFG3L2, COX11, AP2A1, NYNRIN, FBXO34, CNTNAP1, ELMOD1, EGLN2, KNDC1, CYP46A1, CBX8, TUBGCP4, ZNF77, TPSB2, KCTD13, ZNF521, ZNF780B, FAM156A, CEND1, CACNG2, RAD51AP1, FBXW9, MPP2, TMPRSS9, CRTC1, PLPPR3, PPP1R3F, TRO, GALC, ADGRL1, UQCC1, ATP6V0D1, KIAA0753, PDE4A, SSBP4, PRPS2, KAT7, SIRAL2, KPNB1, PPIP5K1, HS3ST4, VCPKMT, NAGPA, ZCCHC3, CAMK2G, SNAPC2, H2AJ, DNAJC24, TVP23B, MEX3B, CHP2, RNF121, FBXO22, NETO1, PRPH, CBX5, CCNE1, CPEB3, ADAMTS10, CD99L2, TENM4, ACTR6, GRM5, KLF5, INO80C, PRMT1, MAP2K5, NOMO1, VSTM2B, PKD1, DNAJC5, FAABTP, AP1M1, HERC1, DNAAF9, PIWIL4, CACUL1, ACP2, ZNF180, ZNF549, SIRT4, RBP5, APMAP, SLC30A4, TCEAL1, KCNC3, ZNF653, PGRMC1, MRPS16, ANKRD42, HPRT1, IFT38, TCF25, SYT3, FKBP1A, CDIPT, CA7, TMEM74B, SCML2, EIF4ENIF1, GRAMD1B, ACOT9, ARF3, KIRREL3, REXO5, ARHGAP32, KBTBD4, CA4, SPIN3, EFNA2, C1QL3, MIP, POLR2A
Column: elife-70779-fig8-data2.xlsx-Raw_enrichment_results-Unnamed_567
Caption: of the adjusted p-value of each term. See also Figure 8—source data 1 and **Figure 8—source data 2**  Enrichment results of the genes in the consensus module (colored ‘turquoise’)

Genes (288): CHM, SACK1G, GALNT8, PVALB, BRI3BP, CACUL1, KCNC2, PMM2, TUBGCP5, SLC35F2, SLC35F4, ZNF134, TNFRSF13C, PPP1R16B, CABP1, PDE2A, NRSN2, LRRC28, SNPH, USP11, SCN3B, CPT1C, MAZ, HOMER3, PIM2, GFOD2, AP3M1, SLK, CARM1, RTN4RL1, SORD, RTL8C, C19orf12, PRRT2, TNFRSF11A, MADD, EIF2S3, SLC2A14, MPND, ZNF554, PRKCB, ATRN, REXO1, ENTPD6, TULP2, BBC3, HRK, HAPLN4, KATNAL1, PPIP5K1, ZFY, HACD1, PLK5, NUDT4, CHORDC1, RAB22A, TSC22D3, POLR3F, APPBP2, SEH1L, TUBGCP2, CDH7, ANO4, RNF26, ZNF317, LSM12, SLC24A3, GNG3, CORO7, HSFX1, CDH3, PSMD7, MINDY3, RFC5, SPAG4, MAPK8IP3, USP27X, FXR2, TACR2, ZNF830, SHANK1, SLC25A22, B4GALT6, SPRED3, PRDM10, SESN3, TNPO2, GRP, UBE2I, EFL1, ZNF512B, SRPRA, DNAJC28, CBX4, EVL, CASKIN1, LDAF1, SKOR1, EML1, TBKBP1, HLF, IPO7, EPS15L1, ELL, STEEP1, TOM1, PARP6, NUDT11, GVQW3, RRAD, GPR173, UCHL3, NALF2, RAD51, PPP2R2D, L3MBTL1, KCNQ2, GRK2, RCN1, PIK3R2, CERK, ZNF519, NONO, ORC6, MED26, CDH2, CHTF8, TSHZ3, DNM1, MBTPS1, MAP2K5, ASIC1, MOSPD1, CSNK1G1, CD27, DDX3Y, ME3, YWHAB, ARHGDIA, EIF3A, CSDC2, MAP3K10, SCO1, ITGA3, CDKL5, WDR13, PPP3CB, ATF5, NELL2, NOVA1, FAM180B, NEURL1, ATP1A3, CYGB, CDKL1, LIAT1, TMEM266, TLK2, PDE1B, SBK1, TRIM9, TM6SF1, CDK16, PI4KA, PHKB, PHYHIPL, CCDC91, PDXDC1, WARS1, KIF11, ALG1, ZNF329, VMA12, KPNA3, ADAD2, CLP1, CCNF, TRHDE, SLC39A6, PLEKHD1, SYT1, FNDC3A, PRR14L, WNT10B, PTGR3, IGLON5, TLE6, C11orf71, COASY, CRHR1, MMP17, ASB8, CIT, USB1, TACC2, KCTD1, NKPD1, TMC2, ACAD8, CUL2, CIAPIN1, CTXN1, ZNF441, WASF3, SYNJ1, FHOD3, SLC35A2, SFXN2, ANKRD42, TUNAR, RNF157, KL, SENP3, DHDH, ZNF544, SEZ6L2, DCT, HS6ST2, SLC35G6, CERS3, CSRNP2, NUDT15, PRDM11, MPP2, TRAF3, PDYN, CACNB1, PPP1R13B, PTGES3L, NRIP3, SSBP4, GARIN5A, GPR83, YIPF2, DOC2A, TOMM40, CARMIL2, FLRT3, ZNF653, TRAPPC2, PSTK, DDA1, NPTN, LOC122526780, ADRA1D, SLC1A6, NAPA, GABRA3, NLRC3, BEAN1, REM2, NETO2, URB1, SHISA9, DUT, SOCS7, RNF20, WBP11, TTC8, CA4, MMP24OS, PRMT7, VAT1L, GPX2, MED16, MAGED4B, CBX5, ZNF521, CSNK1D, PPP1R9B, RACGAP1, TMEM62, YWHAH, DUS1L, PNCK, USP51, EXOC3L2, WDR76, MC1R, DNASE1L1, MYCBP2, CD6, HACD3, SPATS2, SPRYD4, GNPTAB, EIF4ENIF1, IDH3A
Column: elife-70779-fig8-data2.xlsx-Raw_enrichment_results-Unnamed_568
Caption: of the adjusted p-value of each term. See also Figure 8—source data 1 and **Figure 8—source data 2**  Enrichment results of the genes in the consensus module (colored ‘turquoise’)

Genes (292): GART, MAP1S, PARD6A, AP1S2, AS3MT, RAB3A, B9D1, DESI1, AFG2B, POLR2A, RERG, ZNF426, CAPN5, RTBDN, ZNF610, EVL, TOX2, TSPYL2, SMPD3, CYB561, LMO7, GALR1, MOCOS, USP12, CPEB1, SLC2A3, ZNF503, LSM12, TEDC2, ITFG1, PYGB, MAP2K1, KCNAB3, SLC38A1, SUGP2, KCNA1, DDN, EPOP, UBXN6, EXOC3L2, KCTD1, APPBP2, YIPF2, NUDT11, CERS3, RAB15, SMARCD1, CDH24, GCHFR, OSBPL8, MAPK3, RFPL2, VAMP1, COPS2, TTC9C, NRGN, SLC9A6, CCDC177, CACNA1G, PISD, ZNF132, SULT1A2, CACNG3, GPHN, COCH, SLC8A2, NTN4, CAMK2G, DNAJC28, ULK1, CMIP, VSTM5, DDX10, PDHA1, GLCE, VPS53, PIF1, ZSCAN2, SMIM45, RETREG3, KLF16, DEDD2, GDI1, CRYM, WDR25, ASPDH, NDFIP2, JMJD6, C14orf132, STK35, HAPSTR1, AMN, SPPL2C, RNF152, POLR2C, MAB21L1, PAK3, AP2A1, UTP4, TBC1D22A, ARHGAP32, CDH2, PDK2, CCNY, CALY, NAALAD2, C19orf73, MMD, TMEM38A, SGSM2, AP2A2, HSPH1, EDC4, ANKRD13D, TMEM59L, GLG1, CDIP1, ZDHHC5, ZCCHC18, UNC119, CLPTM1, TUBB3, CD99L2, FAHD1, NIN, VAPB, UNC119B, RTTN, FAR2, USP2, RBM12, FOXRED1, PTER, MAGED4B, FOXK2, NPIPA2, SORD, BCAS3, IPO7, ADPRM, SEZ6L2, TBC1D16, EXOC6, GRIN3A, KCNH3, GRK5, TLE5, CADM1, SLC35A2, PRNP, TRIB3, B4GALT6, ARHGEF17, SYNJ1, SEPTIN6, MAGEL2, NLE1, PPP1R1A, BMERB1, PDZD4, RYR1, NAA20, KCNC3, CKMT1B, LIG3, KCTD17, FASN, CELF1, ZNF57, ANKRD27, CTR9, MRPL10, SLX4, KLK5, PIWIL4, TM6SF2, LONP2, SMIM10L2B, GPC3, ATXN7L3B, MMP24, GSTO2, MAFG, DNAJA4, HDIP1, SLC24A3, LRRC36, ASIC1, SGSH, TTC9B, ECSIT, SIRPA, TDRD9, CHST15, SLC35E1, STAM, RUNDC1, PEAK1, CCDC184, SNAP29, CMTM4, PNCK, CNTN5, GNG2, MEAK7, PARPBP, TCP11L1, HAS3, ADAMTS10, TOP1, PIM2, MARK4, DEPDC5, ELL, ESCO1, KPNA3, PDE1B, PLEKHA1, CDH7, AKAP8, ZNF671, ARIH1, CCDC6, NETO2, ASGR1, METTL22, RNMT, ARMH4, RASD2, DEGS2, FBXW8, ZNF41, REXO1, BICDL1, DLG2, UBE2O, PIGT, GLS2, HSDL1, USP11, CDC25B, LIN7A, MLST8, NHSL2, HES7, CD276, ASB7, GOLGA2, AACS, VWCE, DIAPH2, FBXL20, LIN7B, ZNF541, SYT13, HDAC5, FAM241B, FNDC3A, GLB1L3, CCNE1, HS6ST3, STN1, WSB2, TIMM29, CELF4, CLCN7, ZNF69, MMP15, GNPTAB, NOP56, STMN3, DPYSL4, OTUD5, NONO, POU6F1, DOC2A, GRIK5, LANCL3, SAMD10, CDIPT, ZXDB, CORO2B, CCNDBP1, GAREM1, BFSP1, FAM156A, TDP1, C1QTNF4, INTS6, EIF3A, R3HDM4, APLP2
Column: elife-70779-fig8-data2.xlsx-Raw_enrichment_results-Unnamed_569
Caption: of the adjusted p-value of each term. See also Figure 8—source data 1 and **Figure 8—source data 2**  Enrichment results of the genes in the consensus module (colored ‘turquoise’)

Genes (289): CA7, IDH3A, VAT1, B3GLCT, MAPT, KCNMA1, GART, CDH13, PSMC1, CHORDC1, CD27, THAP11, LETMD1, ZFP1, GPR173, GINS1, PCDH19, ARMC6, ADAMTS8, KCTD17, ZBTB45, MAST1, STK32C, GNG2, ZNF592, SESN3, YWHAH, KBTBD4, PPFIA2, GDAP1L1, DGKE, SYAP1, LRRC10B, ACE, ZNF574, C11orf87, DLGAP4, PANK2, LYLDT1, NOMO1, SYN1, PGP, ZNF324B, KIF23, SAMD14, ERCC2, PKNOX2, GAREM1, CCNP, TMEM191C, FOXJ2, WIZ, UBL4A, LRRC55, ZNF878, SSBP4, SPPL3, SRXN1, ADAD2, SIN3B, CHTF8, ZFP91, STK35, MFSD11, TBC1D24, FAM156A, SULT1A1, FXYD2, ASB7, SMIM45, SMC2, SUGP2, TIRAP, KLF16, CFAP20, MYADML2, PIM2, ZNF48, SYTL2, HROB, ARHGDIG, CACNB2, TUBG1, ESYT1, DLEU7, SCAF1, SYT1, SLC30A4, CYP26A1, TIMM29, OTUD5, TMX3, PANX1, CDH2, MAGED2, KCNC2, METTL2A, MARK4, SLC26A11, ZNF248, ELK1, DEF8, SLC5A3, TDRD12, CSNK1G2, FHL1, PUS1, NETO1, NAPB, DDX28, ALDOC, MAP2K4, PRDM10, AMDHD1, PIP4K2B, TMEM272, STRC, INSM1, RASL11A, NOMO3, B4GALT6, MED26, TAOK3, FAM168A, ADCY9, ZNF519, INSYN1, RIT2, OAT, PNMA6A, RHOV, PHF20, ZSCAN29, C1QL3, KPTN, TRO, N4BP1, TINCR, LSM14B, SLC35D4, NDN, SLK, MGRN1, TRUB2, EIF4G2, SYNGR3, SLC35C1, BBS4, PTPRA, PDZD4, GRK5, MAPK8IP3, PPP1CA, KLK5, MNT, ATF5, KCND1, SOHLH2, IGF1, PTPRO, CSRNP2, PARPBP, PIK3R2, FOXK2, THY1, KCNG2, DLG4, MUC6, ZSCAN1, TMEM132B, EIF2S1, HAPSTR1, MTFMT, GARIN5A, TRPC6, LZTS3, DNAJC5, PSMD3, ZNF93, SPC24, RAB35, ZWILCH, ZNF77, PHKB, SP6, RAD51D, CYP46A1, CAPN12, DUOX2, MAPK3, ACOT8, SSTR3, INPP5F, TRMT61A, CDADC1, ZNF441, RAB40B, TNFRSF11A, CYGB, IFFO1, CA10, CNNM2, SYN3, XK, ASXL3, ALOXE3, ARHGEF9, GRIN2A, KISS1R, RADX, ZNF562, TRPC5, ANKRD27, AP3M1, SORCS3, PTPRT, SLC4A8, OXGR1, DEGS2, TESC, AP3B2, BEGAIN, DNAJC28, PAK1, NDEL1, CIC, HS3ST4, TXNDC16, SLC7A8, TMED6, PPP1R1A, HPRT1, SLITRK5, FGD1, SLC9A6, GLB1L2, GEMIN4, FAM24B, TAFA5, TCEA2, PRR14L, TMEM59L, NETO2, CSTF2, GALK2, TMEM223, DOK4, SEPTIN3, TMTC1, KLK10, CRABP1, SENP3, FBXO3, TMEM143, MED6, ITFG1, HSD11B2, POLR3F, POLR3E, ASPG, STRN3, COL13A1, TM2D3, RNF112, ZNF365, PABPC1L2B, CTR9, MYCBP2, PTGES3, ZNF28, PRPF40B, DNASE1L1, ZFP90, LINGO1, UPF3B, USP10, SEZ6L2, KCTD13, NKPD1, SH3KBP1, AMIGO2, SPRN, AP2B1, DACT1, CDS2, HDAC5, CELF5, TUBA1B, SETBP1
Column: elife-70779-fig8-data2.xlsx-Raw_enrichment_results-Unnamed_570
Caption: of the adjusted p-value of each term. See also Figure 8—source data 1 and **Figure 8—source data 2**  Enrichment results of the genes in the consensus module (colored ‘turquoise’)

Genes (285): RNASEH2B, AMER1, POLE, RAP1GAP2, POU6F1, ARL17A, C1QTNF4, OCEL1, CYP2E1, AKAP1, NAPA, FXR2, TMEM229B, TUBGCP4, PLEKHA5, RTN4RL2, OSBPL8, CKMT1A, GLOD4, YBX2, CTXN2, LARGE1, FBXO21, EIF4G2, CSNK1G2, TXNDC16, ASXL3, APLP2, ZNF682, RASGRF1, TMUB2, NOTUM, FBXL19, EIF3C, DDRGK1, NT5DC3, IDH3A, EDC4, TSPYL2, CCNA1, GLYR1, WARS1, NANP, VAMP1, PDXDC1, ZNF69, NKX1-2, SLC66A2, RNF128, GSTO2, FAHD1, AP4S1, CAPRIN1, SIRT4, GGNBP2, NAPB, KLHL34, ELFN2, RBP4, ESYT1, DLK1, BTBD1, GART, FAAP24, PITPNM1, SS18L1, AP1M1, JMJD6, STT3A, HNRNPL, KDM8, ELK3, SLC47A1, ZNF468, PPP2R1A, CNTN5, ABCA3, HACD1, SC5D, KCTD13, C10orf88, SLC25A42, PGAP6, KCNH6, MOV10L1, GPATCH1, SKIDA1, FTSJ1, ZSCAN18, SORCS1, L1CAM, TUBG2, VPS18, PWWP2B, EML1, SAMD10, B3GAT1, FITM2, CHAF1B, SEPTIN3, RAB11FIP3, TOLLIP, ZSWIM3, HS3ST2, NDFIP2, TTC9, ARK2N, UBE2L3, RTL1, PRR15L, PIWIL4, TCF20, PRPH, HCN4, ELAC2, SAFB, RBBP7, SUGT1, PIANP, BLOC1S3, SRSF6, FAIM2, DZIP1, SNRPN, PLD3, SETBP1, ATP6AP1, XYLT2, RAP2A, LOC102724594, TMEM38A, CALM1, PPFIA2, CCDC120, ELL, ELAVL3, CCDC86, KCNJ1, GNRH2, ESRP2, TOM1L1, NOL4, PLEKHA1, FAM222B, FARSA, ATF7IP2, WDR74, DAAM1, SMIM10L2A, USB1, ARL4D, C15orf61, HES7, ARMC6, SSTR3, LONP2, POLR3A, POLR1G, TERF2, CSNK2A2, ZNF503, MGAT5B, PPP1R3E, ELK1, TMEM132C, CDH7, ANGPTL6, ZNF563, TBCD, PNMA6F, LINGO3, KLK7, TRO, RRAD, FXYD6, AQP11, STOML1, GRIN2A, USP10, DNAJA3, HROB, DNAJA4, INA, NECAB2, ZNF25, HACD3, RNF24, ME3, USP51, PYGB, ERCC2, CAMKK2, BAG5, RNF41, EPB41L1, EGR2, GRIPAP1, TMEM106C, SYN3, CDH3, OPCML, DEDD2, PIN1, CAPRIN2, BLCAP, PAFAH1B3, SUDS3, TMC2, SLC27A4, KCNC3, GALR1, RNPS1, M6PR, CRTC1, CEP126, TMEM179, MSL1, UTP4, RBBP9, CTCF, ZCCHC3, RMC1, DEPDC5, IL13RA2, AIFM2, KIAA0513, DBNDD1, CRY2, LRRC49, LDOC1, RAB6A, PABPC1L2A, PDE4C, SLC5A3, CYB561, NRSN2, RAB40B, TLK2, SYNGR4, TSPAN7, LRRC4B, INPP5F, SMARCA4, ITFG1, POLR2E, PRIM1, NIPSNAP3B, ACVR1B, C12orf43, FLT3, VAT1L, NPTX1, DTWD1, FZR1, GAS7, GALNT18, GAREM1, SLC30A4, KL, ATP6V0C, DOK6, YPEL1, ALPK3, GPR137C, PHKB, VSTM5, CHGB, ARHGAP20, AP2B1, DOC2A, TLE5, CACNB1, NTHL1, SLC6A15, RHOXF1, SYT7, SCRT2, FKBP11, ZNF48, CBLN1, TRMT2B, PRMT1, ESCO1, CSRNP2, KPNA3
Column: elife-70779-fig8-data2.xlsx-Raw_enrichment_results-Unnamed_571
Caption: of the adjusted p-value of each term. See also Figure 8—source data 1 and **Figure 8—source data 2**  Enrichment results of the genes in the consensus module (colored ‘turquoise’)

Paper: PMC9005191 (part 59 of 167)
